Paper: PMC2323574
Gene lists read by software from the paper's tables and supplementary files (Rummagene). Names were converted to human gene symbols, whatever the organism studied; row order is not kept.

Column: pone.0002037.s003.doc-0-Gene_Name
Caption: (2 genes were common) were down-regulated in the G9a-KD and the SUV-KD cells, respectively (**Table S2**)  List of up-regulated and down-regulated genes in G9a-KD or SUV39H1-KD(0.05 MB DOC)  Click here for additional data file
Genes (17): SCIN, MSTN, GHR, ITGA1, IKBIP, KL, DMXL1, RAB27A, RXYLT1, EHF, ABCG1, DENND4A, ELOVL2, TFPI, ZFX, CXCL5, ZEB1
